Paper: PMC3048164
Source: Rummagene, which extracts columns of genes from supplementary tables. Genes are given as human symbols even where the study used another organism, and not in the table's order.

Column: humu0031-E1709.nxml--Gene
Caption: in all prediction programs used. The Alamut output for missense changes is listed in **Supp. Table S2**  In-silico predictions of the novel missense variants and known unclassified variants identified in this study using the Alamut softwareGeneCEP290CRB1RPE65GUCY2DAIPL1CRXRDH12AHI1
Genes (9): AHI1, AIPL1, CEP290, CRB1, CRX, GUCY2D, RDH12, RPE65, RPGRIP1

Column: humu0031-E1709.nxml--Unnamed_0
Genes (8): AHI1, AIPL1, CEP290, CRB1, CRX, GUCY2D, RDH12, RPE65
